Source: Rummagene, which extracts columns of genes from supplementary tables. Genes are given as human symbols even where the study used another organism, and not in the table's order.

Genes (411): GRXCR2, LRP4, KPNA7, CPA6, RAD21L1, COL8A1, OPN3, ACTN2, CGN, THRB, NOX3, OPRL1, SLC16A12, PRDM5, FGFBP2, XDH, ANXA1, AGA, GRIN2C, SYNE2, ALPK1, KCNQ3, HPGD, SLC41A3, NOXRED1, HRH4, CAMKK2, MDH1B, FASLG, CYP1B1, AFG1L, HTR2A, DNAAF6, DMAC2L, UNC5C, APCDD1, DRAXIN, AIFM2, FBLIM1, TTC8, GRPR, C1orf115, FHL2, CX3CR1, LAMB4, CAPN3, MXRA5, VSNL1, FIBIN, SLC27A6, P2RY14, COBLL1, ROBO2, MOGAT1, S100A11, CALB1, MRC2, RNF208, COL14A1, ADAMTS8, RHPN2, COCH, S100A8, KCTD4, PRICKLE2, ENO2, LNX1, CA7, NEFL, SERTM1, GALR1, TMOD4, CAB39L, ANKRD13B, GPR39, NTRK3, ANGPT2, IL15, FZD6, H2AC19, ASB2, ELFN2, ESR2, C10orf71, CPN2, TMEM17, FAIM, AGBL2, KCNJ15, LRTM1, CAPN2, LRRC73, ZAR1L, HGD, TUBB1, MYL4, PTGR2, NET1, MMP7, EXOC3L1, BEND6, EYA2, ATP8A2, PCOLCE2, KCNMB1, NR4A1, TECRL, TIGD3, TDO2, FBLN1, UROC1, CLDN11, ADIPOQ, CFAP74, MTHFR, KIF26B, HEBP1, MGST2, TNR, METTL8, CNN1, SLC7A9, SLC2A5, ESM1, TSPO, EVA1B, FGFR3, CLCN1, MAPK10, CSF3R, GCHFR, P3H4, MYO5C, SEMA3D, ST6GALNAC3, CD8A, OASL, C6orf163, DNTT, SOST, C17orf58, TTC29, KCNB1, ERMP1, SERPINB2, HOXB7, COLQ, CELSR1, TPH1, ENKUR, PEX11G, ELOVL7, PEX5L, C11orf96, BTBD19, KIF9, SYT2, PIERCE1, RORB, BMERB1, ENPP3, CAVIN4, ECM2, CACNG3, NEFM, KIFC1, NQO1, HRH1, CNTN3, ASIC4, SLC8A3, NR2C2AP, DDR2, TNFSF8, RDM1, DRD5, AKAP6, ACSS3, DGLUCY, BRINP2, CABP7, F13A1, GALNT16, ADRA2A, LUZP2, NR4A3, SHH, RGN, STEAP2, SSTR3, NUGGC, GNB3, GAA, SMIM8, EMX2, ABI3BP, NTNG2, C8B, GEM, VEGFD, CSRP2, KRT20, ST6GALNAC5, MSC, SNCA, MYLK3, MVB12A, PRKG2, ZP4, IGFBP2, DPP6, DGKB, SLITRK3, NLGN3, TNC, PDGFA, LRRC71, CNMD, EMILIN2, NTHL1, CD59, ARHGEF9, RGS11, LHX6, DUSP4, SH3YL1, CKB, HTRA3, CLGN, CTLA4, MATN3, KCNJ8, LRP1B, ALDH1L2, JPH3, CERS3, CRYGN, GSKIP, TMEM9, CLCN4, BAAT, GLT1D1, IL6R, SLC31A1, TPBGL, MYOM3, PTPRZ1, ICOS, PTGDS, CALHM6, PTPRT, CTNND2, CPQ, LIPI, SLC16A7, GDAP1L1, ABHD14B, PHYHIPL, CCR10, PCDH15, STS, FNDC1, CNGA3, CLIC3, NDUFA6, RBFOX3, WSCD2, MAL, SMOC2, SDHAF4, HYDIN, NMB, ADAMTS15, ANK3, KREMEN1, IL17REL, FZD5, F5, GZMA, RTN4R, RBP4, FAXDC2, LPAR2, PDLIM3, TENM2, STC2, GRK5, ACE, ANO2, DOK7, MMP13, PTN, ASB12, MYO16, PLA1A, NICOL1, NARF, CFAP70, NCAM2, TOGARAM2, DHDH, STAP1, RASAL1, SLC6A17, MZB1, TMEM171, PLXNB1, CARD9, HS1BP3, AUTS2, CCDC177, PIGH, SPIRE2, BAIAP2L2, RGS5, TMEM132D, GRIK4, NRBP2, NR4A2, SLC22A16, CRTAC1, C6, TUBB3, WFDC1, GPR149, DPYSL4, CDH19, ETV1, MGP, RSPO3, LTBP2, FN3K, SCARA5, HAPLN2, LRRC40, C8G, SOD3, SERTAD4, STK32C, FAM13C, ACBD7, TMEM184A, PDGFRA, MAPK8IP2, BDKRB1, CRACDL, USP53, IL13RA2, SMDT1, CDKN2A, TPPP3, MMP9, VIP, MED10, PDZRN4, TPD52L1, GAMT, GRIA4, PCP4, NRXN1, CALCA, SERPINF1, RXFP2, TLL1, CLSTN2, PFN4, TANC1, PI15, CCDC73, RGS20, ERC2, ANGPTL1, GNAZ, MBL2, PLXNA4, POLR3G, PAQR7, PPP4R4, SCN9A, RIMS2, PENK, EN1, HPX, EDIL3, DPP10, RHO, OLFM1, CDCP1, NCMAP, GCH1, DIPK1C, NIF3L1, LRRC32, COMTD1, SLC24A2, KLF9, GPC5, CXCR4, PROKR2, NRN1, PIK3C2G, NWD2, INHBA, C1S, TSPAN8, CDS1, S100A1, PHYHD1, TRIL, WNT5A, MID1
Column: 41598_2018_19754_MOESM2_ESM.xlsx-FA_vs_LE_CT_2dpi-Unnamed_4
Caption: higher in Leghorns than in Fayoumis at both time points (Fig. 3A, Supplementary Table **S2**)  Supplementary Table S2

Genes (418): P3H4, TIFA, RRAD, CLCN4, S100A8, SERPINF1, CABP7, VWA1, ZAR1L, IL17REL, CLCN1, UPP1, SUSD1, STS, MSTN, S100A11, OTOA, HTR2A, LRRC40, GAMT, CDKN2A, EMILIN2, TEX14, KCNQ3, LGR5, MMP23B, GRIA4, CDH19, SCN9A, GLYCTK, NRN1, PPP4R4, LIPI, UPF3A, SERTAD4, MID1, MDH1B, CPQ, CLIC3, GPR149, SLC7A9, NTRK3, COCH, SLC41A3, CSF3R, RASD2, CNTN3, RIMS2, MLLT11, NRXN1, KLHL30, CX3CR1, OLFM1, KIF26B, TNR, LRRC73, LAMA2, CD180, DIPK1C, SOCS2, RYR2, CALHM6, GEM, PEX5L, STAP1, UNC5C, CRLF1, CNKSR2, SCN2A, CTHRC1, ANXA1, ACSS3, EN1, BRINP2, MMD2, FABP6, CSRP2, WNT5A, AKAP6, OPRL1, EMX2, CTNND2, SYT9, CLDN1, MMP7, GRIA1, SLC4A5, SPON1, DNAAF6, GNB3, NMB, FN1, CYP1B1, NCAM2, AUTS2, GRIK4, MAL, FGFR3, MYL4, VEGFD, CACNA1H, NEFL, SOST, MMP13, SYNDIG1, SLITRK3, MYOCD, THY1, PTN, CYP26A1, SLC24A2, MFAP2, TRIM36, MXRA5, CA7, THRB, LRRC52, IL13RA2, POLR3G, HRH4, NYX, EFHC2, PROKR2, RGS20, TSPO, MYO1H, MFSD2B, FSTL4, SOD3, KANK1, DHDH, WNT1, NTNG2, SCARA5, CNKSR1, FAIM, WFDC1, EXOC3L1, GALNT16, PDZK1, DFFA, ANO6, CACNG3, RNF180, S100A1, EBP, CGN, NCMAP, FASLG, ACBD7, ATRNL1, NUGGC, C8B, TXLNB, MBL2, LRRC71, MPZL2, CD8A, SERTM1, NOX3, ABHD14B, DRC3, ITGB4, MFAP5, CHRNA6, TUBB1, HPGD, RGS11, C6orf163, STEAP2, ABLIM2, SLC31A1, FZD3, MGP, PLXNB1, INHBA, BAIAP2L2, C10orf71, CELSR1, SYCP2, GRK7, ESR2, SPAG16, PCP4, CD59, UROC1, SNCAIP, SLC16A7, PDE8B, LOX, MYOM3, CNMD, ENPP3, NEFM, TMEM100, DPYSL4, SHH, ACE, CYP17A1, ANGPTL1, PAPLN, CTLA4, COL10A1, FAM20A, LRTM1, C2orf66, FHL2, COMT, COL8A1, TTC9, SH3YL1, MATN3, MPP4, RGN, GDPD4, CAVIN4, SLC2A5, LRP1B, CRYGN, CHRM4, SSTR3, COL14A1, TSPAN8, RBP4, TMEM9, COL4A5, HRH1, NDUFA6, MYO5C, GPR39, SV2B, PPEF2, TMEM17, CRACDL, TMEM171, PTGDS, PTPRT, RERG, ASB2, GZMA, COLQ, PPARGC1A, SLC22A16, GRIN2A, MRC2, CA12, LRFN3, TRPM2, CLSTN2, PRKG2, AGA, RAMP3, PRIMA1, RAD21L1, HEBP1, SLC25A21, PPDPF, GP5, CFAP74, KIFC1, STK32C, MYO16, TMOD4, ADAMTS2, PHYHD1, VSIG1, SLC16A12, SERPINB2, CALCA, NTHL1, RGS5, HGD, RAG2, DRD5, GALR1, ZNF385B, ST6GALNAC5, NOXRED1, CALB1, NICOL1, IL5RA, BTBD19, CFAP70, ANO2, ZP4, DGKB, CDS1, TMEM200A, PCDH15, EVA1B, PLA1A, FBXO15, PIERCE1, GRIK1, TNFRSF11B, ABI3BP, SERPINF2, AIFM2, NFASC, RORB, CKB, GALNT15, LUZP2, ASB12, KCNG4, TTC32, VWC2L, PXDNL, MPP2, RFLNB, PCOLCE2, SAMD12, NARF, ECM2, COMTD1, PRDM5, ATP6V0D2, HOXB6, HCN4, FN3K, MYOZ1, NIF3L1, TPPP3, FRMD3, KLB, VIP, CAPN2, FZD6, LPAR2, ASCL3, MAPK8IP2, KPNA7, CAPN14, RND2, C8G, DUSP4, ENKUR, FHL5, TNNI2, ADAM19, GNAZ, CHADL, RASAL1, INKA1, PNLDC1, WSCD2, TOGARAM2, TMEM26, CSGALNACT1, DRAXIN, ANKRD1, GSKIP, NR4A3, CPA6, LHFPL5, DACT2, XDH, PTPRZ1, CRTAC1, TELO2, MTHFR, SMIM3, ICOS, TUBB3, AIRIM, MST1R, TDO2, INSRR, ESM1, HOXB8, FRMPD4, C1S, ESD, RDM1, F13A1, NWD2, CACNA1E, IL33R, CRYAB, SMDT1, GPT2, DDR2, TENM2, TTC8, C6, FHIP1A, NLGN3, SLC27A6, MYCBPAP, CAB39L, MYOM1, CRHR2, RXFP2, CACNA1D, MMP9, C7, DNAJC6, P2RY14, MAPK10, ENO2, EPB41L3, NRSN1, AGR3, DPP10, LTBP2, LRP11, KIF9, LRG1, FAXDC2, IL15, SLN, LRP4, TMEM132D, ATP8A2, VSNL1, NQO1, CNGA2, ANKRD13B
Column: 41598_2018_19754_MOESM2_ESM.xlsx-FA_vs_LE_NDV_2dpi-Unnamed_4
Caption: higher in Leghorns than in Fayoumis at both time points (Fig. 3A, Supplementary Table **S2**)  Supplementary Table S2

Genes (6): SAMD9L, IFIT5, DDX60, RSAD2, OASL, CMPK2
Column: 41598_2018_19754_MOESM2_ESM.xlsx-NDV_vs_CT_FA_2dpi-Unnamed_4
Caption: higher in Leghorns than in Fayoumis at both time points (Fig. 3A, Supplementary Table **S2**)  Supplementary Table S2

Genes (22): USP18, XDH, TRIM25, ZNFX1, CALHM6, PHF11, IFI6, OASL, IFIT5, SAMD12, CMTR1, STAT1, ZP1, SLBP, CMPK2, MOV10, RSAD2, EPSTI1, IFIH1, CCL19, DDX60, SAMD9L
Column: 41598_2018_19754_MOESM2_ESM.xlsx-NDV_vs_CT_LE_2dpi-Unnamed_4
Caption: higher in Leghorns than in Fayoumis at both time points (Fig. 3A, Supplementary Table **S2**)  Supplementary Table S2

Genes (408): NLGN3, CD59, TIFA, CALHM6, MXRA5, GCH1, JPH3, SNAP25, XDH, CC2D2A, AHSG, OIT3, CSF3R, ANO2, COL9A2, PDK4, TRIM36, MEI1, FSTL4, ANKRD13B, SLC27A6, CAPN14, MPZL2, MAL, CLGN, ZNF385D, PPARGC1A, RASAL1, ADAMTS1, KLF4, FBXO15, PALM, SLC2A5, SLITRK3, VEGFD, LRP8, COMTD1, PIK3C2G, GSKIP, GHRL, GCHFR, FZD5, FBLN1, CDK18, FGB, PTGDS, KCNQ3, PLS1, C1S, APCDD1L, CDS1, CACNA1E, AGBL2, ESM1, PCP4, NRXN1, CHRNA6, MLKL, EMX2, CACNA1H, TSPAN1, SCARA5, CFAP74, NQO1, SERPINF1, DIPK1C, KCNE3, CDCP1, NICOL1, MVB12A, TMEM171, DPP10, CACNA1D, ASPN, DRD5, LYPD6B, LAMA1, HTR1D, EMILIN2, HEBP1, SMOC2, DNAAF6, MYOCD, CRYGN, PI15, NDUFA6, TRIL, TELO2, WSCD2, KLHL30, GEM, VAT1L, APOLD1, EDIL3, GRIN2C, LNX1, BAIAP2L2, NUGGC, PEX11G, PENK, EVA1B, SLC22A16, S100A8, ADAMTS4, KPNA7, NTRK3, NWD2, CAPN3, ABHD14B, TANC1, FAT2, NTNG2, NEFL, MMP9, STAR, CNGA3, OLFM1, PSD, BAAT, STS, TSPAN8, FKBP5, FN1, FAM13C, CSGALNACT1, DGKB, IL17REL, ANGPT4, HOXB7, PLXNA4, TUBB3, MMP13, TNR, RASSF7, DHDH, PPM1H, ADIPOQ, SCARA3, CGN, TXLNB, SLC7A9, RYR2, PHYHIPL, PRIMA1, NHSL1, CLCN4, STK32C, CACNG3, CDKN2A, TPD52L1, BOC, C8B, C10orf71, CFAP70, GRIK4, GLT1D1, BTBD19, SPIRE2, HMBOX1, IL13RA2, TPPP3, S100A11, ATP2C2, FN3K, COLQ, TMEM9, SPIC, RGS20, HSPH1, RPH3A, RDM1, PRKG2, SGCA, MAPK8IP2, MID1, LMO7, KCNG4, BDKRB1, UPP1, CA7, IFT57, ALPK1, SERTAD4, SHH, TTC9, GZMA, RXFP2, CD8A, FAXDC2, ACTG2, FASLG, NRN1, GALNT16, FZD6, INHBA, NCAM2, RSPO3, MYOM1, KREMEN1, EN1, GPR157, RGN, MRC2, SGIP1, GPR39, LRRC73, SERPINB2, DNAH7, COCH, CNTN3, SCN9A, UROC1, XK, ENPP3, SCN2A, KCNQ4, NEFM, SSTR3, LUZP2, KIF9, ANXA1, CYP1B1, CABP7, ANKRD1, FHL2, CLCN1, LHFPL5, CHRNA4, PTN, DUSP4, LRRC40, CHID1, ADRA2A, OXNAD1, TSPO, WFDC1, ENO2, CCN1, ZBTB42, FGFR3, COL10A1, FAM221A, GNG10, C1orf116, HYDIN, SMDT1, DPYSL4, ZP4, C11orf96, CELSR1, SOST, WNT5A, IL6R, CRACDL, CEBPD, SEC14L5, CAVIN4, ESR2, UNC5C, CA12, TTC8, ALB, MYO5C, OPN3, TMEM132D, SPHKAP, GC, ATP8A2, DOK7, TMEM100, CYSLTR1, CDKL1, DDAH1, F13A1, PXDNL, GRXCR2, PCDH15, TMEM17, ANKEF1, PLXNB1, FNDC1, HRH1, ANGPT2, GPR149, CPQ, AGA, PLAC9, STAP1, PPP4R4, GRIA4, MYL4, PTGR2, RGS4, ACBD7, VIPR1, GPR158, MED10, PTPRZ1, LRTM1, CCDC73, TLR4, PLA1A, FMOD, TDO2, CAPN2, TPBGL, LRP4, ZAR1L, DCSTAMP, UPF3A, THRB, TMEM184A, ALDOB, LRRC71, SMIM3, C6orf163, DDIT4, SLC41A3, TOGARAM2, UNC5D, MYOZ1, MCMDC2, SERPINC1, MYOM3, NOX3, LIPI, DDR2, SLITRK5, TNFAIP2, OASL, PRELP, KIFC1, EBP, COL14A1, GALR1, RGS11, CHAC1, CHAD, NRBP2, PROKR2, ABI3BP, CNMD, CLIC3, ACE, ANKRD34C, C6, P2RY14, KCNK17, RIMS2, LPAR2, SERTM1, ECM2, CEP57L1, CPA6, EXOC3L1, KCTD4, NCMAP, CALB1, ADAMTS8, TENM2, ELFN2, ADAMTS14, SLC31A1, CARD10, CRTAC1, S100A1, MSTN, ASB2, BEAN1, PIGP, KLB, COL8A1, CKB, NEFH, CRYZ, LRRC32, OPRL1, NMB, SPSB4, FIBIN, HCN4, MOGAT1, PTPRT, SOD3, CLSTN2, SEMA3D, METTL8, IL15, CSRP2, PTPRO, PRRG3, LRG1, AIFM2, MDH1B, SLC16A7, PEX5L, HGD, SACK1H, MMP7, BCAS1, PRRG4, GPER1, PHYHD1, CXCR4, RSAD2, NARF, IGFBP2, GAMT
Column: 41598_2018_19754_MOESM2_ESM.xlsx-FA_vs_LE_CT_6dpi-Unnamed_4
Caption: higher in Leghorns than in Fayoumis at both time points (Fig. 3A, Supplementary Table **S2**)  Supplementary Table S2

Genes (348): CTLA4, C1S, COL14A1, TMEM200A, EVA1B, CNGA3, BEAN1, ATRNL1, KLF4, FAM221A, PRRG4, ENPP3, CPA6, RAD21L1, ADGRD2, CLIC3, ESM1, CPQ, GP5, RHAG, ST6GALNAC5, CYP1B1, RGS20, DGKB, TTC32, C10orf71, ERC2, FSTL4, GNB3, ACE, FAM161A, TMEM132D, GPR149, ZP4, PTPRT, RNLS, GCHFR, ESR2, FAT2, TPBGL, RBP4, NTNG2, PEX5L, CHADL, C6orf163, F13A1, RDM1, RASAL1, DDR2, NARF, GREB1, HRH4, TUBB3, LRRC32, COL8A1, DPYSL4, SLC16A12, ETV1, PTPRZ1, SOST, PIK3C2G, SLITRK3, SPTB, SLC24A2, SLC7A9, CC2D2A, FZD3, LRP1B, GLIS2, MATN3, GZMA, CEP15, ALPK1, ZAR1L, TENM2, SLC27A6, HGD, GDAP1L1, MXRA5, GALR1, STS, FN1, RGS1, S100A1, CTNND2, PROKR2, RIC3, MDH1B, RSPO3, CACNA1D, LRRC40, JPH3, CABP7, SERPINF1, IGFBP2, EXOC3L1, CSF3R, EVA1C, DUSP1, KLHL30, FILIP1, SYNDIG1, WFDC1, ACBD7, DIPK1C, DNAAF6, COLQ, DPP10, ITGB4, CAMKK2, CLSTN2, LPAR2, CFTR, TDO2, OPRL1, NICOL1, AFG1L, RIMS2, FASLG, GAMT, CLGN, ATP8A2, CRYGN, MEI1, DMGDH, DRAXIN, SLITRK5, KCNG4, PRKG2, PTGDS, ERMP1, CHRNA4, ACTN2, LRG1, NCAM2, SHH, CEP19, CAPN3, FHL5, GRPR, EMILIN2, SCARA3, LAMA2, SERTM1, TPD52L1, CHDH, CHID1, ANKEF1, BTBD19, C11orf96, TTC8, UROC1, NQO1, NEFM, WSCD2, C1orf115, TANC1, NCMAP, WNT5A, LRTM1, TOGARAM2, RERG, MFSD2B, HTRA3, RGS5, PRDM5, CACNA1G, CSGALNACT1, MZB1, PLA1A, GEM, BEND6, SH3YL1, GSKIP, PHYHD1, GPR68, IL17REL, TXLNB, IL5RA, APOLD1, NWD2, PTPRO, CD180, TNFSF8, PENK, DRD5, MYO16, XDH, PTGR2, KIF9, TUBB1, METTL8, FAXDC2, SGIP1, GRID2, MYO5C, C8B, HMGCS2, WDR90, SAYSD1, CFAP70, PLXNB1, SPHKAP, PPP4R4, NOX3, NTRK3, SCARA5, SMDT1, MBL2, ABHD14B, CNMD, OLFM1, LTBP2, LRRC71, SSTR3, ASPN, SOD3, SUSD1, NR4A2, DCBLD1, RXFP2, ATP2C2, COCH, CBX2, NUGGC, CALB1, FN3K, SV2B, CELSR1, ARHGEF9, CDKN2A, ANXA1, PHYHIPL, MAL, CAVIN4, ASB2, DFFA, SLC16A7, HRH1, SGCA, NRBP2, ABI3BP, TNR, NDUFA6, CGN, ICOS, LRRC73, SLC4A1, GFI1B, NEFL, VEGFD, CSRP2, ADD2, FZD6, NRSN1, ANKRD13B, SNCA, CKB, NRXN1, TELO2, KCNQ3, THRB, KCTD4, COMTD1, EN1, OPN3, PCP4, ENO2, FHL2, FBXO15, PLXNA4, MYOM1, TPH1, MAPK8IP2, CALHM6, CD8A, OST4, PALM, FGFBP2, S100A11, CNTN3, AIFM2, TACR2, CD59, LIPI, AP1AR, CFAP74, PXDNL, MMP13, ANGPT2, KPNA7, MMP23B, TRIM36, FIBIN, GALNT16, SERPINB2, RGS11, HPGD, NMB, NRN1, BRINP2, KIFC1, TMOD4, ANK1, CDS1, ECM2, NOXRED1, ANKRD1, LUZP2, SLC22A16, SNCAIP, FAM13C, EMX2, NRXN3, RGS17, MMP7, PAPLN, SLC41A3, FZD5, TSPAN8, PCDH15, GRIA4, CACNG3, FGFR3, HCN4, NLGN3, TPPP3, RNF208, CAPN2, CRACDL, INHBA, STRIP2, CLCN1, CRTAC1, LRRTM4, STAP1, IL13RA2, SLC2A5, TRPM2, LRP4, UNC5C, P2RY14, VWA2, GPR39, GRIK4, AGBL2, MLLT11, PTN
Column: 41598_2018_19754_MOESM2_ESM.xlsx-FA_vs_LE_NDV_6dpi-Unnamed_4
Caption: higher in Leghorns than in Fayoumis at both time points (Fig. 3A, Supplementary Table **S2**)  Supplementary Table S2

Genes (10): PROKR2, ABCA9, SPRY4, GCG, RGS5, NEFH, RSAD2, FKBP5, IFIT5, GZMA
Column: 41598_2018_19754_MOESM2_ESM.xlsx-NDV_vs_CT_LE_6dpi-Unnamed_4
Caption: higher in Leghorns than in Fayoumis at both time points (Fig. 3A, Supplementary Table **S2**)  Supplementary Table S2

Paper: PMC5775430
